Source: Rummagene, which extracts columns of genes from supplementary tables. Genes are given as human symbols even where the study used another organism, and not in the table's order.

Genes (5): BAG6, C6orf47, GPANK1, PRB3, PSMD1
Column: mmc1.pdf-1-Responder

Paper: PMC12616040
